Paper: PMC6089755
Source: Rummagene, which extracts columns of genes from supplementary tables. Genes are given as human symbols even where the study used another organism, and not in the table's order.

Column: ijmm-42-03-1495.nxml--Gene
Caption: (DDIT4); lymphocyte-specific protein 1 (LSP1); and C-type lectin domain family 11 member A (CLEC11A) (**Table II**)  Information of six genes based on which the model equations for risk assessment were constructedTREML2SLC7A11NLRP2DDIT4LSP1CLEC11A
Genes (6): CLEC11A, DDIT4, LSP1, NLRP2, SLC7A11, TREML2
